Paper: PMC10230066
Gene lists read by software from the paper's tables and supplementary files (Rummagene). Names were converted to human gene symbols, whatever the organism studied; row order is not kept.

Column: Table1.docx-0-NanoString-based_52_gene_panel
Caption: Click here for additional data file
Genes (15): DUSP4 CDX2 BCL2 CXCL10 CD8A FAS CXCL9 CCL5 ARG1 CCL2 FAP AXIN2 ACTA2 FASLG CXCL12

Column: Table1.docx-0-NanoString-based_52_gene_panel_1
Caption: Click here for additional data file
Genes (13): PIAS3 MMP9 PIAS4 PDGFC IL6 IL2 IL17A PDCD1 IL10 MCL1 PIAS1 PIAS2 MMP7

Column: Table1.docx-0-NanoString-based_52_gene_panel_2
Caption: Click here for additional data file
Genes (17): RANBP2 VAV3 RNF43 TWIST1 VEGFC STAT1 SNAI2 TGFB1 ZEB1 ZEB2 SAE1 SNAI1 SMAD4 VEGFA TGFB3 VEGFB UBE2I

Column: Table1.docx-1-Gene
Caption: Click here for additional data file
Genes (42): MMP9 VAV3 PIAS4 UBE2I PIAS1 IL2 PIAS3 MMP7 CCL5 IL6 VEGFC SNAI2 ZEB1 RANBP2 ARG1 CXCL10 FAS TWIST1 TGFB3 RNF43 IL10 IL17A DUSP4 CDX2 IFNG TGFB1 PDGFC STAT1 FASLG SMAD4 SNAI1 S100A4 ACTA2 VEGFB SAE1 ZEB2 CXCL12 PIAS2 VEGFA CXCL9 FAP CCL2

Column: Table1.docx-2-Unnamed_0
Caption: Click here for additional data file
Genes (42): PDGFC CXCL9 AXIN2 UBE2I PIAS2 TGFB1 DUSP4 BCL2 VEGFB CXCL10 CDX2 RANBP2 FAP SNAI1 TWIST1 PIAS1 PIAS4 CCL2 ZEB2 FASLG RNF43 MMP7 ACTA2 STAT1 IL10 CD8A IL6 CCL5 SMAD4 ARG1 VAV3 CXCL12 TGFB3 ZEB1 VEGFC SNAI2 IFNG FAS VEGFA MMP9 PIAS3 MCL1
